Source: Rummagene, which extracts columns of genes from supplementary tables. Genes are given as human symbols even where the study used another organism, and not in the table's order.

Genes (40): APOE, ATG12, ATG5, ATG7, ATP13A2, C9orf72, CRLS1, DCTN1, DYNC1H1, EPM2A, GBA1, GRN, KIF1A, KIF1B, KIF21B, KIF5A, MFN2, NBR1, NHLRC1, OPA1, OPTN, PEX13, PIK3R4, PRKN, PSEN1, PTPMT1, SNCA, SORL1, STX1B, TAX1BP1, TBK1, TMEM106B, UBQLN2, VAMP1, VAMP2, VCP, VPS11, VPS13C, VPS13D, VPS41
Column: KAUP_22_2581217.nxml-Table_2-Unnamed_0

Paper: PMC12758295
